Paper: PMC12822084
Source: Rummagene, which extracts columns of genes from supplementary tables. Genes are given as human symbols even where the study used another organism, and not in the table's order.

Column: 40360_2025_Article_1069.nxml-Table_1-Target
Genes (5): CCL2, ESR1, FLNA, PTGS2, TRPV1
